Paper: PMC11322314
Source: Rummagene, which extracts columns of genes from supplementary tables. Genes are given as human symbols even where the study used another organism, and not in the table's order.

Column: 41467_2024_51356_MOESM8_ESM.xlsx-Figure_3-a_b_c_d_f_h_i_graphs-Unnamed_1
Genes (20): IGFBP7, TGFB2, IGFBP4, BDNF, TGFBR3L, LIF, CXCL12, FGF13, OSMR, THBS1, EGF, CCN2, BMP5, PDGFD, TGFB3, PDGFB, IGFBPL1, COL3A1, TGFB1I1, DKK1
